Paper: PMC9309482
Source: Rummagene, which extracts columns of genes from supplementary tables. Genes are given as human symbols even where the study used another organism, and not in the table's order.

Column: Table1.XLSX-Sheet1-Necroptosis-related_genes
Caption: Click here for additional data file
Genes (10): FAS, RIPK1, TLR3, TNF, TRIM11, FASLG, MLKL, TSC1, RIPK3, FADD

Column: Table1.XLSX-Sheet1-Unnamed_1
Caption: Click here for additional data file
Genes (10): TNFSF10, SIRT3, ITPK1, MYC, IPMK, TNFRSF1A, MAPK8, CASP8, TNFRSF1B, ZBP1

Column: Table1.XLSX-Sheet1-Unnamed_2
Caption: Click here for additional data file
Genes (10): TRAF2, PANX1, CYLD, DIABLO, USP22, SQSTM1, OTULIN, DNMT1, STAT3, MAP3K7

Column: Table1.XLSX-Sheet1-Unnamed_3
Caption: Click here for additional data file
Genes (10): HAT1, STUB1, CFLAR, AXL, BRAF, HSPA4, BCL2, FLT3, ID1, CDKN2A

Column: Table1.XLSX-Sheet1-Unnamed_4
Caption: Click here for additional data file
Genes (10): MYCN, ALK, SIRT2, SIRT1, MPG, ATRX, BACH2, TERT, GATA3, PLK1

Column: Table1.XLSX-Sheet1-Unnamed_5
Caption: Click here for additional data file
Genes (10): SPATA2, SLC39A7, RNF31, BNIP3, HDAC9, KLF9, LEF1, HSP90AA1, IDH2, IDH1

Column: Table1.XLSX-Sheet1-Unnamed_6
Caption: Click here for additional data file
Genes (7): TNFRSF21, BCL2L11, EGFR, APP, CD40, TARDBP, RIGI

Column: fgene-13-917007.nxml--Gene
Caption: as a training set, and finally, we selected ten genes from 12 prognostic DEGs (**Table 1**)  Coefficients in the LASSO Cox regression modelFASLGTLR3ZBP1TNFRSF1BUSP22PLK1GATA3EGFRTARDBPTNFRSF21
Genes (10): TLR3, ZBP1, USP22, TNFRSF21, EGFR, FASLG, TARDBP, PLK1, GATA3, TNFRSF1B
